Paper: PMC11091019
Gene lists read by software from the paper's tables and supplementary files (Rummagene). Names were converted to human gene symbols, whatever the organism studied; row order is not kept.

Column: CTM2-14-e1652-s001.docx-0-Gene
Genes (16): B4GALNT1 BCAT1 BDH1 BEND4 BEST4 DAB2IP GPAM IKZF1 IRF4 NBPF10 SNX10 SPINT2 TAMALIN TSPYL5 VASH2 VAV3
